Paper: PMC5868458
Gene lists read by software from the paper's tables and supplementary files (Rummagene). Names were converted to human gene symbols, whatever the organism studied; row order is not kept.

Column: fphys-09-00170.nxml--Class
Caption: Glioblastoma signaling pathway map served as our default template (“The Cancer Genomics at cBio—Glioblastoma (TCGA)”**1**  Protein classes, names and expression levels in the cerebral cortex and brain tumor which is obtained from www.proteinatlas.orgPIK3CBLowMediumNot DetectedPIK3CGPIK3C2BTSC1MSH6BRCA1BRCA2CCNE1CDK4CDK6AKT1HighFOXO1PDGFRAERBB3FGFR1IGF1RNRASARAFPRKCZP16(CDKN2A)PDPK1LPA
Genes (54): IRS1, ERRFI1, MDM2, TSC2, GAB1, PDGFRB, CDKN2B, MDM4, PIK3C2G, E2F1, CDKN2A, EGFR, PRKCB, PRRT2, PIK3CD, CBL, AKT3, CCND2, AKT1, PIK3C2A, KRAS, SRC, RB1, RAF1, PTEN, ZHX2, PRKCI, GRB2, CDKN1B, ATM, PRKCD, PRKCG, BRAF, PRKCH, TP53, FGFR2, EP300, SPRY2, AKT2, PIK3R2, HRAS, PRKCA, PIK3R1, CDK2, CCND1, NF1, FOXO3, MET, PRKCQ, CDKN2C, PIK3CA, CDKN1A, ERBB2, FOXO4

Column: fphys-09-00170.nxml--Protein
Genes (21): NRAS, IGF1R, AKT1, CCNE1, MSH6, ERBB3, BRCA2, PDPK1, CDK4, TSC1, BRCA1, FGFR1, CDK6, PIK3CG, ARAF, PIK3CB, PRKCZ, PIK3C2B, LPA, PDGFRA, FOXO1
